Paper: PMC8899028
Gene lists read by software from the paper's tables and supplementary files (Rummagene). Names were converted to human gene symbols, whatever the organism studied; row order is not kept.

Column: Table_1.docx-0-ABL1
Caption: hybridization with a customized NGS panel targeting whole exons of 733 cancer-related genes ( **Supplementary Table 1**)  Click here for additional data file
Genes (48): ACVR2A, AFF3, AKT1, AKT2, AKT3, ALK, ANK1, APC, AR, ARAF, AREG, ARHGAP5, ARID1A, ARNT, ASXL1, ATM, ATR, AURKA, AXL, B2M, BAP1, BAZ1A, BCL2, BCOR, BLM, BMP5, BRAF, BRCA1, BRCA2, BRIP1, BTK, CARS1, CBL, CCND1, CCND2, CCND3, CCNE1, CD274, CDH1, CDH10, CDK12, CDK4, CDK6, CDKN1A, CDKN1B, CDKN2A, CDKN2B, CDKN2C

Column: Table_1.docx-0-CDX2
Caption: hybridization with a customized NGS panel targeting whole exons of 733 cancer-related genes ( **Supplementary Table 1**)  Click here for additional data file
Genes (48): CHD2, CHEK1, CHEK2, CHIC2, CIC, CIITA, CRBN, CRLF2, CRNKL1, CRTC3, CSF1R, CSF3R, CTNNB1, CTNND2, CUL3, CYSLTR2, DDR2, DICER1, DNMT3A, DPYD, EGFR, EPHA2, EPHA3, ERBB2, ERBB3, ERBB4, ERCC1, ERCC2, ERCC4, ERCC6, EREG, ESR1, EWSR1, EZH2, FAM135B, FAM47C, FANCA, FANCC, FANCG, FAT1, FBXW7, FES, FGF19, FGF3, FGF4, FGFR1, FGFR2, FGFR3

Column: Table_1.docx-0-FGFR4
Caption: hybridization with a customized NGS panel targeting whole exons of 733 cancer-related genes ( **Supplementary Table 1**)  Click here for additional data file
Genes (48): FH, FHIT, FLCN, FLT1, FLT3, FLT4, FOXA1, FRS2, G6PD, GATA3, GLI2, GNA11, GNAQ, GNAS, HDAC2, HEY1, HGF, HOOK3, HRAS, IDH1, IDH2, IGF1R, IGF2, IL7R, INPP4B, ITGAV, JAK1, JAK2, JAK3, JUN, KCNJ5, KDR, KIT, KMT2A, KMT2D, KRAS, LASP1, LMNA, LRP1B, MAP2K1, MAP2K2, MAP2K4, MCL1, MDM2, MDM4, MECOM, MET, MITF

Column: Table_1.docx-0-MLH1
Caption: hybridization with a customized NGS panel targeting whole exons of 733 cancer-related genes ( **Supplementary Table 1**)  Click here for additional data file
Genes (48): MLLT3, MPL, MRE11, MSH2, MSH3, MSH6, MTOR, MYC, MYCN, MYD88, NF1, NF2, NFE2L2, NFIB, NKX2-1, NOTCH1, NOTCH2, NPM1, NRAS, NRG1, NTRK1, NTRK2, NTRK3, PAK1, PALB2, PAX5, PBRM1, PDCD1LG2, PDGFB, PDGFRA, PDGFRB, PDPK1, PIK3CA, PIK3CB, PIK3R1, PIK3R2, PLCG2, PML, PMS2, POLD1, POLE, POLG, PPARG, PPM1D, PRCC, PRKCH, PSIP1, PTCH1

Column: Table_1.docx-0-PTEN
Caption: hybridization with a customized NGS panel targeting whole exons of 733 cancer-related genes ( **Supplementary Table 1**)  Click here for additional data file
Genes (48): PTK6, PTPRD, RAC1, RAD50, RAD51, RAD51C, RAF1, RARA, RB1, RET, RGS7, RICTOR, RNF43, ROS1, RPTOR, RUNX1, SDC4, SDHC, SERPINB3, SETD2, SF3B1, SH2B3, SLC29A1, SMAD4, SMARCA1, SMARCA4, SMARCB1, SMO, SRGAP3, SRSF2, STAG2, STK11, SUZ12, SYK, TBX3, TCF3, TERT, TET2, TMEM127, TMPRSS2, TOP2A, TP53, TPMT, TSC1, TSC2, U2AF1, UGT1A1, USP6

Column: Table_1.docx-0-VEGFA
Caption: hybridization with a customized NGS panel targeting whole exons of 733 cancer-related genes ( **Supplementary Table 1**)  Click here for additional data file
Genes (48): ABCB11, APOBEC3B, AXIN2, BARD1, BMPR1A, BUB1B, CDC73, CDKN1C, CEBPA, COL7A1, CTR9, CXCR4, CYLD, DDB2, DIS3L2, DKC1, DOCK8, DROSHA, ELANE, EPCAM, ERCC3, ERCC5, ETV6, EXT1, EXT2, FAH, FANCD2, FANCE, FANCF, FANCI, FANCL, FANCM, FAS, FEN1, GALNT12, GATA2, GBA1, GJB2, GPC3, GREM1, HFE, HMBS, HNF1A, ITK, NSD3, VHL, ZNF479, ZNRF3

Column: Table_1.docx-0-JMJD1C
Caption: hybridization with a customized NGS panel targeting whole exons of 733 cancer-related genes ( **Supplementary Table 1**)  Click here for additional data file
Genes (48): LMO1, LZTR1, MAX, MEN1, MTAP, MUTYH, NBN, NHP2, NME1, NOP10, NTHL1, PHOX2B, PMS1, POLH, POLQ, POT1, PRDM9, PRF1, PRKAR1A, PRSS1, PTPN11, PTPN13, RAD51B, RAD51D, RECQL, RECQL4, RFWD3, RHBDF2, SBDS, SDHA, SDHAF2, SDHB, SDHD, SERPINA1, SETBP1, SH2D1A, SHOC2, SLC25A13, SLX4, SOS1, SPOP, SPRTN, SRY, STAT3, SUFU, TGFBR1, TGFBR2, TP63

Column: Table_1.docx-0-TRIM37
Caption: hybridization with a customized NGS panel targeting whole exons of 733 cancer-related genes ( **Supplementary Table 1**)  Click here for additional data file
Genes (48): ABI1, ACKR3, ACSL3, ACVR1, AFF4, AMER1, ARID2, ATP1A1, ATP2B3, ATRX, AXIN1, BCL10, BCL2L1, BCL6, BTG1, CDK8, DIS3, EED, EPHA7, FOXP1, GLI1, GNA13, GRIN2A, HOXB13, IKBKE, MEF2B, MYB, NFKBIA, NRG3, NSD2, NT5C2, NUP93, PIK3CD, PPP2R2A, PTK2, RXRA, SMARCA2, SRC, TSHR, TYK2, UROD, WAS, WRN, WT1, XPA, XPC, XRCC2, ZNF750

Column: Table_1.docx-0-BCL11A
Caption: hybridization with a customized NGS panel targeting whole exons of 733 cancer-related genes ( **Supplementary Table 1**)  Click here for additional data file
Genes (48): BCL11B, BCORL1, BIRC3, BRD4, CACNA1D, CALR, CAMTA1, CANT1, CARD11, CASP8, CBFA2T3, CBFB, CBLB, CCDC6, CCNB1IP1, CD79A, CD79B, CDH11, CHD4, CLIP1, CLTCL1, CNBP, CNOT3, CREB3L1, CREB3L2, CREBBP, CRTC1, CTCF, CUX1, DAXX, DDIT3, DDX10, DDX3X, DDX5, DDX6, DNM2, EBF1, EIF3E, EIF4A2, ELF4, ELK4, ELL, EP300, EPAS1, EPS15, ERC1, ETNK1, KNL1

Column: Table_1.docx-0-EZR
Caption: hybridization with a customized NGS panel targeting whole exons of 733 cancer-related genes ( **Supplementary Table 1**)  Click here for additional data file
Genes (48): FAT4, FUBP1, FUS, GAS7, H3-3A, HIF1A, HIP1, HNRNPA2B1, HOXA11, IL6ST, KDM6A, KEAP1, KLF4, LCK, LEF1, LIFR, MAPK1, MED12, NAB2, NCOR2, NDRG1, NONO, PAX3, PAX7, PAX8, PER1, PICALM, PIM1, POU2AF1, POU5F1, PPP6C, PRDM16, PREX2, PRKACA, PTPRT, QKI, RAD21, RANBP2, RAP1GDS1, RBM10, RHOA, RHOH, RNF213, SFPQ, SLC34A2, SLC45A3, SMAD2, SMAD3

Column: Table_1.docx-0-TBL1XR1
Caption: hybridization with a customized NGS panel targeting whole exons of 733 cancer-related genes ( **Supplementary Table 1**)  Click here for additional data file
Genes (48): ACVR1B, ARID1B, CDK2, CUL1, DNMT1, ERRFI1, FOXL2, GATA1, GRB2, H3C2, HDAC1, HES1, IKZF1, KDM5A, KDM5C, KMT2C, LATS1, LATS2, MAP3K1, MGA, MLST8, MYCL, NCOA3, NCOR1, PHF6, PIK3R3, PPP2R1A, PRDM1, RASA1, RHEB, RIT1, RPS6KB1, SOCS1, SOX9, SPEN, TCF7L2, TCL1A, TEAD2, TET1, TFE3, THBS2, TNFAIP3, TRAF7, USP8, WIF1, XPO1, YAP1, ZFHX3

Column: Table_1.docx-0-PLXNB1
Caption: hybridization with a customized NGS panel targeting whole exons of 733 cancer-related genes ( **Supplementary Table 1**)  Click here for additional data file
Genes (48): ALKBH2, ALKBH3, APEX1, APEX2, APLF, APTX, ATRIP, CCNH, CDK7, CENPS, CETN2, CHAF1A, CLK2, DCLRE1A, DCLRE1B, DCLRE1C, DDB1, DMC1, DUT, EME1, EME2, ENDOV, ERCC8, ERF, EXO1, FAAP100, FAAP20, FAAP24, FAN1, FANCB, GEN1, GSK3B, GTF2H1, GTF2H3, GTF2H4, GTF2H5, H2AX, HELQ, HFM1, HLTF, HMGB1, HUS1, MPLKIP, NOTCH3, NOTCH4, RPS6KA3, SPRED1, UVSSA

Column: Table_1.docx-0-LIG1
Caption: hybridization with a customized NGS panel targeting whole exons of 733 cancer-related genes ( **Supplementary Table 1**)  Click here for additional data file
Genes (48): LIG3, LIG4, MAD2L2, MBD4, MDC1, MGMT, MLH3, MMS19, MNAT1, MPG, MSH4, MUS81, NABP2, NEIL1, NEIL2, NEIL3, NHEJ1, NUDT1, OGG1, PARP1, PARP2, PARP3, PCNA, PNKP, POLB, POLI, POLK, POLL, POLM, POLN, PRKDC, PRPF19, RAD1, RAD18, RAD23A, RAD23B, RAD52, RAD54B, RAD54L, RAD9A, RBBP8, RDM1, RECQL5, REV1, REV3L, RIF1, RMI1, RMI2

Column: Table_1.docx-0-RNF168
Caption: hybridization with a customized NGS panel targeting whole exons of 733 cancer-related genes ( **Supplementary Table 1**)  Click here for additional data file
Genes (48): ABRAXAS1, BIRC5, CRKL, EMSY, EPHB1, FRK, GLI3, IRS2, RNF4, RNF8, RPA1, RPA2, RPA3, RPA4, RRM2B, RUNX1T1, SEM1, SETMAR, SHPRH, SLIT2, SMUG1, SOX2, SPO11, SPTA1, TDG, TDP1, TDP2, TOP3A, TOP3B, TOPBP1, TP53BP1, TREX1, TREX2, UBE2A, UBE2B, UBE2N, UBE2T, UBE2V2, UNG, USP1, XAB2, XRCC1, XRCC3, XRCC4, XRCC5, XRCC6, ZNF217, ZNF703

Column: Table_1.docx-0-POLD3
Caption: hybridization with a customized NGS panel targeting whole exons of 733 cancer-related genes ( **Supplementary Table 1**)  Click here for additional data file
Genes (46): AEN, CCNO, CENPX, CHD1, CUL4A, CUL5, CYP17A1, DNTT, ELF3, ELOA, GFI1, GSTT1, HMGA2, HUS1B, MSH5, MYOD1, PARP4, PCDH9, PEDS1, PER2, PER3, PLXNA1, POLD4, POLE2, POLE3, POLE4, PPP4R1, PPP4R2, PPP4R3A, PPP4R3B, PPP4R4, RAD54L2, RAD9B, RBX1, RFC1, RFC2, RFC3, RFC4, RFC5, SGK1, SLX1A, TELO2, TIMELESS, TSPAN31, WDR48, ZBTB16
